Paper: PMC11465388
Gene lists read by software from the paper's tables and supplementary files (Rummagene). Names were converted to human gene symbols, whatever the organism studied; row order is not kept.

Column: skae264_suppl_supplementary_tables.xlsx-Supplementary_Table_1-Unnamed_2
Genes (6): AOC2, WNT3A, TPH2, PRKG2, FGF5, ACMSD

Column: skae264_suppl_supplementary_tables.xlsx-Supplementary_Table_4-lncRNA_Gene_Name
Genes (1990): NCOA6, ZNF862, GUCA1B, TNPO1, KLHL36, PRKCE, RORA, EED, ASPRV1, AVL9, HUWE1, ATOSB, DOP1A, GNB1L, APAF1, PNPT1, NAV1, ZNF287, LBX1, ATP11B, VOPP1, LRRTM3, TRIM23, CYSLTR1, LASP1, RANBP6, AP5Z1, SLC12A2, UPF2, FKBP7, PIK3C2G, DEGS1, HOXD8, GJA5, SH3PXD2B, MITF, GULP1, PPME1, DDX59, TRIM46, NPC1, HSP90AA1, DIPK2A, UTP6, ARHGAP26, TENM3, FBXL7, GRK3, CRIM1, CD58, CYB561D2, AFTPH, SYCE1, VBP1, BTBD1, C17orf67, CTNND1, SOX30, SMIM18, MYRFL, C15orf40, SPG21, RAB31, FBXO40, NIPA1, NFIC, DIO2, MSH3, VMP1, ZC3H13, GCAT, P4HA2, ADGRG5, CDADC1, LKAAEAR1, SELENOP, MNAT1, ANGPT1, RNF181, ZNF768, ETV7, COL8A2, SNX2, MICU2, DMAC2, ZBTB7C, ZNF879, AGPS, TMC8, PISD, STAR, RALBP1, FBXL13, CD36, CARNMT1, MTIF2, GNPDA1, PGAM2, PPID, RIPK2, QTMAN, PSD3, PWWP3B, LYPLA2, DLGAP4, GOLGA7B, COXFA4L2, STARD6, TIAL1, G0S2, TMEM269, STAG1, DENND5B, FBXO5, MPP3, STK39, TIMM29, ABHD12B, KLHL26, KYNU, ARHGAP5, ADAM22, KLF7, USP35, KCTD2, ARMCX4, RLF, PSAP, FAM222B, MARCHF10, KIF23, PIK3C2A, SULF1, PIK3R4, STRC, RIMOC1, DNMT1, SUSD4, WIPF2, PRSS36, C5orf34, PCYOX1L, RRM1, PARP4, RUSC2, ANTXR1, TMEM63A, ENO2, NAT9, ZMYM1, RC3H1, NOL11, NTMT1, BCKDHB, GPBP1L1, SSNA1, SYTL4, AKAP3, MTDH, MAML3, ENTR1, TDRD6, ENTPD7, CSF1R, AVP, ADGRF4, WDR36, RCBTB1, PLA2G6, DAG1, SYP, GTF2I, MAPKAPK2, ZNF335, CYP20A1, TNRC6B, CCDC112, ZIC4, CLSTN3, MEIOB, AGO4, NFKBIL1, RFX3, NIPAL3, INTU, POLR2B, SLC22A4, RCOR3, NCOA1, ITSN2, FXR2, COQ2, ZYG11A, ODAD2, MAPRE2, DNM1, SLC38A9, ZNF84, WDFY3, ZNF394, MIA3, NQO2, CADM1, CDCP2, SMARCD1, REXO5, RDX, DZIP1L, THUMPD3, MPL, CAPN2, OSBP2, TRIM44, KIF3B, CMKLR1, BACH2, ACMSD, SHC1, USP20, ZNF684, CCDC71, C11orf86, COMMD9, ADISSP, SUCLG2, DNMT3B, OSBPL9, RB1CC1, DENND4B, SYCE2, SYT2, KCTD15, UBE4B, PRSS27, RHBDF2, FCHO2, SLC35E1, MGA, CRPPA, MECOM, PDE4B, R3HDM2, NR1I3, FLYWCH1, CDK1, KIAA1217, PPP4R3B, NUP133, TUBGCP5, SCX, PELI1, KLHL33, RABAC1, RARS2, VWDE, NFIA, HESX1, DCXR, RTL5, RGS9, GYPC, VWA3B, DHX30, TAB3, KATNIP, MEIS2, FAM193A, OMA1, GIGYF2, CAMK2B, BFSP1, ELOVL6, ACVR1B, FBXL14, NPTN, SOST, PRMT7, FGF1, DEPDC1B, SHISA3, EP300, MCPH1, ARID2, CARM1, PGGHG, GATAD2B, AKAP19, GLCE, NINJ1, BPGM, TXNDC15, CACNA1H, WWOX, GRIP2, MKLN1, DOC2B, ZNF148, HMCES, GXYLT2, PRPS2, BLTP3A, SPRY4, CPQ, FAR1, SAMD8, NTRK1, TRMT1L, TVP23A, JADE1, MRPL36, AGO1, OXR1, PTPN12, USP39, PLEKHG2, RUSC1, PCNP, TGFB3, EFR3A, NOA1, PACRGL, OPALIN, JAK3, HEBP1, LYG2, FBXL20, RETREG1, ITGB1BP1, ADAMTS9, NDUFAF7, HOXA1, RSPO2, CCDC24, WDR89, XPO4, IFT54, ARL11, TCP11, FGF21, WDR33, SLC7A8, RIMKLB, SMIM9, MEF2C, FAM174A, ST6GAL1, NAMPT, EMP2, PPP1CB, THRB, EMILIN3, HAO2, SLC38A8, REXO1, ORC4, PXK, MAP3K13, ABCD3, RHBDD2, NUP160, EPAS1, NBN, IQCB1, COPZ2, KCNJ16, CAPN11, NFATC2, EPHB3, NFATC2IP, MAP2K3, RGL1, OCIAD2, DHX57, SH3BP5L, PLK1, CENPQ, PRSS23, NXNL2, ZNF398, PLAAT1, ABL1, ABCC8, THOC1, ATP2B3, GPR176, BANP, RAB8B, AP4E1, RNF111, DMKN, THTPA, ABCA5, TRDN, FAM227B, SYN3, HEPACAM2, KLHL42, MRRF, MMP14, PARVB, ABCG2, METTL15, MAD1L1, SIRT5, PLEKHA8, TYSND1, CACNG8, SLITRK2, SESN2, CSPP1, CCDC90B, DNAH6, FCGR1A, GOLGA1, TNNI3, NOXRED1, SACK1G, EMC3, TLN2, DHX37, CEP83, ARID1B, LARP1B, MLLT10, IRAG1, GNB1, MRPS14, EBF1, BHLHE40, CNST, COL21A1, SMIM15, PRR14L, PDE4D, LMF1, ICA1L, SYPL2, POU2AF3, NUDT13, ANKRD11, SESN1, NDUFAB1, USP54, DCLRE1C, AGTR1, CDCA3, LIMD1, TELO2, TUBB1, AP5M1, PPARGC1B, NIFK, CEP128, BTBD10, GPR34, SERPINE1, ELAPOR2, PI4KA, GPR161, HMOX2, RAPGEF4, ATCAY, SPAG9, DRC10, KCTD4, HOXD1, MC2R, SEC61A2, MAST3, STAM, PCARE, SLC4A9, COL5A2, PRR13, GBP2, ARHGEF33, CCDC146, NEIL1, RPL31, ZDHHC6, CEP295, CARMIL1, PPP2R2A, SZT2, RDH16, LRBA, IST1, TCFL5, TMEM179B, NUBPL, TSEN54, MYOT, ARHGEF26, LHX6, GPER1, CDK5R1, BIRC3, IP6K3, CA5B, YEATS4, KCMF1, DIS3L, NUFIP2, DPH7, IRAK4, LIPE, B3GALT2, PDLIM5, TPST2, NPSR1, RIPOR2, PAK3, ZNF202, ZNF672, LRRC58, APBB2, STK10, OTUB1, RBM6, WDR37, LGALS3, MYH3, PTPRC, PIK3AP1, RANBP3L, TTI1, ZNF704, TKT, SIRAL1, SEC31A, OSBPL8, GALNT7, TTC13, EIPR1, HS3ST5, PIK3CD, NOS2, SNAPC1, AHCTF1, ERI3, KLHL13, TP63, MACO1, GRIN2C, CDC7, CILP, TMEM64, RAB7A, FBXW4, WFIKKN2, CCDC77, FNBP1, ACCS, TAPBPL, PTPN3, FGFR1OP2, AKT2, TESC, SHISAL2A, MAB21L3, ME3, ATP6V1C1, ZBTB38, IGSF3, OXCT1, GDPD2, ZFYVE28, ZNF174, PECR, MTTP, KIAA0319L, TNFSF18, JCAD, FRRS1, KIAA0040, CD84, NR2E3, DDI2, ADD1, NUP214, PLAGL1, BAALC, COG1, SNRPB, ARL15, SLC7A2, COCH, SPPL2A, COX6B2, ARHGAP33, TMEM164, CYB5R4, COX10, CHST9, EIF4G3, MTHFD2L, LCK, ASL, LGR4, THOC3, THAP5, WDFY2, LZTFL1, WIPF3, MCF2, MAN2C1, IQGAP1, MDN1, PMS1, TOR1AIP2, KIAA0513, LDLRAP1, ZNF644, WASL, FZD3, CD274, INKA2, CETN3, ZFHX4, SHC3, SLC16A7, GBF1, RCC1L, SMKR1, CCL5, MYCT1, PSMD13, CCDC170, AGFG2, LRSAM1, COPG1, CCDC18, TAF5L, SLC12A1, SLC25A29, DMTF1, RENBP, NEU3, BBOF1, CEP85L, ADAT1, ACTN2, RASA3, ATL3, PPP1R3E, CAMK4, PHF21A, DPH2, P2RY14, PSEN1, ADGRL3, CELSR1, LCOR, ATXN1, RFC3, SRSF12, ZNHIT6, DENND4A, CRP, ZBTB20, CYP2E1, MTMR3, METTL9, RIC8B, CIAO1, ZHX2, SGPP2, ZCWPW1, DEPP1, THSD7A, AATF, LRRN1, TMPRSS4, DCLK1, TMEM9, MPP7, PTPRQ, DNAJB6, PPIB, ZNF438, DNAJC13, RPL7A, MRPL12, EZH1, FAM149A, SAR1B, DDX24, DNAJC14, KIF3C, ATP2C1, AK4, PCYT1B, OSBPL5, ZBTB39, HIVEP1, ABCA6, ICAM2, PRDX1, PRKD3, PSMA3, CLVS1, SPRY1, KPNA5, NOS3, MTX1, ECHDC2, SLC25A36, SGMS1, APOBEC3B, TLR3, CPEB4, PPCDC, CDHR1, SLC39A14, MTHFR, TM4SF18, ZCCHC17, HERC1, C1RL, UNK, C2CD5, NRGN, DISC1, TDRD3, PSEN2, ANKS3, ACOXL, EIF3L, HTR2B, CXXC5, DPYS, UQCC5, MUSK, GCKR, ASB16, SLC6A12, RBM14, HLCS, KCNG2, ZNF710, TMEM260, MED6, LPAR1, RECK, NFRKB, PLEKHG1, DHRS3, EFNA4, TSACC, FOXN3, DPY19L1, ARHGAP17, KSR1, TMEM80, FERMT2, DYNC2H1, FREM2, PICK1, SGPL1, CPVL, DYRK2, COPS6, TOLLIP, SEMA6A, ZNF25, TMEM115, MATN2, ADGRL1, SLC33A2, CTIF, KANK1, SPDYC, CADM3, SPATA1, CFAP97, CORO6, COL4A6, AMOTL1, REV3L, ASAP3, GAPVD1, C7orf25, ZFAND2A, MSMP, PREB, TRIM13, TOE1, CLCA2, RGMB, WTAP, TMEM107, RGMA, ZNF175, ADK, PRCD, KLHL5, ENPEP, GRK5, F12, DCAF17, EIF2B1, ARL13B, SLC8A3, BTRC, ARHGAP32, LRFN5, IQGAP3, ST6GALNAC3, GPC2, HJV, CACNA2D1, SNED1, VCL, SYT12, COG4, SRGN, KDM5A, CDHR3, AFAP1L1, ARAP1, TKTL2, CYLD, TCP11L2, PCGF5, NDST3, NR2F2, C5, CFLAR, TASOR2, SEPTIN7, RNF17, ACBD4, RPP30, YPEL2, SEPTIN6, CA6, CEACAM16, WNT9B, DNAJC19, KLHL18, XPNPEP3, FGFRL1, FBXO34, RNF169, PTPRM, WDR59, CTNNBL1, CEP43, GRAMD1A, DUT, EZH2, MTUS1, FABP3, FKBP15, PDIK1L, SNX14, CEP112, CKS2, NR3C2, BMP2K, SMC2, KLF12, SETDB2, BOLL, SIK3, ZP2, STIP1, TMEM184B, WBP1L, GTF2E2, RBKS, CPAP, NR1I2, ORC5, CCDC8, CTNS, EIF2B2, LAX1, COG6, WEE2, INPP4B, RABGAP1, C1orf74, DCX, L2HGDH, LHFPL2, XPO6, C3orf38, XCL1, KANSL1, HELZ, STAG2, TNRC6A, INIP, FANCE, SENP7, KLF15, COL3A1, NDUFA6, DTNA, SPOCK3, HTR2C, TMBIM6, MOB1B, CCDC42, SERINC5, SFXN4, FAF1, ZDHHC20, PEDS1, SNX10, ST3GAL3, IRF2, DIP2A, YIPF2, SLC71A2, FOXJ3, SLC38A4, SRRM2, NRF1, INPP5A, MED7, ATXN2, SYT11, DDI1, PCSK1, ATRX, TCAF1, PRR5L, RNF38, INPP5F, LRCH3, RBFOX1, CSNK1D, LRIG2, SMG9, HMMR, MED15, VPS54, NPAS2, TTC28, CATSPERG, PHF7, LEO1, KRT14, ZFHX3, HDAC4, ACKR4, CLCN6, ZNF207, MFAP4, TCF7L2, RAD51B, ASCC2, METAP1D, C18orf54, PCLAF, HEATR4, EXD1, KIF27, FZD7, TSC22D4, ZCCHC14, EMX1, CCDC167, TEX9, ABCC2, ITGB2, URB2, KCNE3, BCL2L13, KIF21B, ODR4, DAPP1, EMC7, CYP4F3, B3GAT1, MIGA1, FAN1, ZMYM4, ASB13, ZNF827, WNT5A, TSPAN5, MED19, CHST1, PDLIM3, SLC43A2, GABRA2, PTCD3, CDC42SE2, BICC1, CISH, PLK4, C18orf21, ESR1, SERTAD4, MAP3K8, NIPSNAP2, KCNQ5, C1orf52, PACC1, OCRL, SRSF4, KIF7, DAPK3, QSER1, MEST, FKRP, SLC66A1, LAMTOR4, MYO1H, NSUN3, ARL2BP, PEX2, ZNF646, TNFRSF9, ZNF469, USF3, DNAH9, PSMB8, IFRD1, PRMT8, ADAMTSL4, GPR63, MSTO1, FBXO42, MBOAT7, UCP2, SLC4A3, USP30, GPD2, FGGY, CCDC191, HDHD3, HIGD1B, LRP12, SAP30, LURAP1, PARS2, DHX29, TMA16, GBE1, SAP130, CDCA2, ABLIM3, BCAT1, DLL1, CECR2, TMTC4, ZC3HAV1L, GLI3, PSAPL1, TMEM278, SLC25A25, PPFIBP1, TLCD1, SHLD1, NAA35, ARMCX2, CDC42SE1, SLC34A3, FER1L6, SCAF8, HACD3, SMIM26, KCNN2, PPP3CA, CDH11, MAB21L2, ADCK5, KCND3, ZNF606, RGS18, LIG4, NRBF2, UBR3, KYAT3, CATSPER2, COIL, GJC3, TAF13, PSMF1, LYSET, RSPO3, BCCIP, ZNF79, ALOX15, MOGAT2, TIPE3, DNAJC8, MYL3, MEIOSIN, C4orf33, FREM1, VWA3A, PGBD1, CYB561D1, PXN, ANKS1A, NUFIP1, JMJD1C, KLHL3, USP48, MACF1, RBL2, ZC3H4, DGKD, ALDH3A2, SGCA, MOSPD1, DSCC1, CACNA1E, USP45, CUX1, WDTC1, E2F5, MTNAP1, FADS2, KLHL7, PDP2, PLEK, SEMA5A, ZBTB40, H2BC11, CDCA5, MAST2, GHRL, PKNOX2, DCAF5, ZNF789, DMD, KCTD8, TMTC3, SMURF2, PIDD1, LRMDA, NT5DC4, ELF4, SDCBP2, SCAMP4, NAA60, CCDC178, PTH1R, MINDY4, IFT22, IFT81, GAP43, MAL2, H1-4, SUSD6, PIGO, CCKAR, PEX3, PATJ, CTSC, GTF2F2, TMEM266, NELFE, TGFBRAP1, CEPT1, COMMD8, ACOT4, TERF1, POLR3C, HOXB2, GNPDA2, CDK7, TMEM126B, PRR12, IL1RAPL2, CILK1, MBNL1, NCKAP1, AFG2B, CDKAL1, PLD1, HDAC9, PUM1, C6, ARHGEF37, AGBL2, RERG, FAM149B1, STAU2, PSMA5, NOSTRIN, WASHC3, CCDC92, FAM193B, CFAP69, MRPS12, ZNF462, FOXJ2, FHIP2A, MBNL2, CMTR1, CBLC, ARHGEF10L, FAIM, TCF12, TRPM6, PRKN, AXIN1, ANGPTL3, PAN3, OXSM, COX4I1, TUBGCP4, TPK1, MEGF11, KCNAB2, ZGRF1, TMEM116, DCBLD1, EPCAM, DPF2, KCTD6, ASB3, GALNT11, GATA2, MCAT, TTC14, KANSL3, KCNAB3, FBXW11, ZNF614, SPIC, GTSE1, WDR64, BICRAL, MED9, IMMP2L, C4orf46, CSGALNACT2, ITPR1, CLYBL, MARCHF6, RIMBP2, BLTP3B, PSIP1, UBR5, SMYD1, KCNQ1, NR1H4, RNF44, NAA15, ANKRD50, CERK, TMEM135, NUF2, UBE2V2, MMP25, NPY1R, MXD1, GPX8, CCDC102A, IL10RB, CCM2L, YARS2, B3GALT6, EDC3, SRPK2, RABL3, ATG14, TSGA10IP, UBAP2L, ACSF2, DDX5, ANXA9, OAZ3, POU6F2, SELENOW, SLC66A2, NAPG, ZNF397, SPOPL, NDUFAF1, PPP2R2B, ZNF470, DHRS7B, DESI2, PIGB, CSTF3, STK36, YIF1A, AKNA, NOP58, LTN1, PMP2, TSC1, HSD17B11, FBXO2, STK33, EIF2B3, ENTPD5, FBP1, ADAM28, LSM6, LIPA, FGF13, BORCS5, BEST4, VARS1, CHD8, SLC25A14, ZNF146, TRAF6, LYRM1, SLC6A20, TSEN15, CTPS2, C6orf136, PHF12, STAT1, C3orf62, SPIDR, SKA2, GPATCH11, INSYN2B, STRADB, ANKRD27, SHANK3, TBC1D23, TRMT10B, ABHD13, PDE7B, LPIN1, NCF4, STIL, RASGRP1, FOXM1, HERC6, RMDN3, PRRC2C, RUFY1, TGFBR3L, KATNAL1, NOTUM, TCERG1, TMEM208, ZFAND3, PGPEP1L, NDFIP2, NAGA, DNAJC18, COQ6, SYMPK, PLAUR, SSBP1, PHTF2, SLC18B1, SLC25A34, RALGPS1, SPNS1, FHIP1A, CPB1, RWDD3, ZNF865, TBC1D22A, SRC, TGFB2, RNF19A, CEP250, CCDC138, ADCY7, RBBP9, MAP3K20, PBX3, DHRS9, STAM2, PICALM, UBAP2, CEP68, EDNRA, MAP2K5, DRD2, CTRC, ERMP1, ODF2L, NSD1, DST, SLCO5A1, MGST2, SEC24D, FBXL2, WDR4, OSBPL3, EIF4G2, VPS13B, PUS7, GFRA1, KAZN, ZBTB34, TULP3, PKNOX1, GLTPD2, MAP2K4, DENND1B, PBDC1, GLI2, APH1A, PLXNB1, ZDHHC7, DUSP14, PRR11, PDZD9, CSTA, MYO1G, SOX6, HMG20B, NOPCHAP1, ARNT2, DAB2IP, ZNF569, BCL9L, PRP4K, RASGEF1A, LIFR, LGALSL, SLC16A12, TMEM267, ENTPD1, GDF10, POLR1A, TSKS, PIGC, DOK2, MYLK, UBAP1, RHBDL2, SPTLC1, SPEN, GSTCD, PTPDC1, LRRN3, ZKSCAN8, UBL5, NIN, EXT1, TRAF3IP3, KGD4, ETV6, KCNJ13, GFUS, DDB2, RPRM, MYRIP, SLC25A37, KLHL25, CEP63, MIPEP, FHOD3, RIGI, TTC21B, MMAA, SH2D1A, CNTLN, OSBPL10, TSPAN14, IQCK, ZNF543, DNAH11, TMEM184C, RBPMS, MYO3B, CD3E, SLC35D4, CYYR1, PLCE1, GPR155, ZNF213, SPRY2, CYP4F8, KDM6B, TEX2, MAP3K2, IAH1, TEX14, NOS1, CAMTA1, OSR1, OTUB2, ZNF638, SUN1, HSD11B1L, SOX5, NHSL1, GIPC2, PTK2, ADAD2, EXOSC1, NFIB, ASS1, LMLN, INTS10, SCIMP, MAPK8, YTHDC2, ATP1A4, ENOX1, PPIG, TRNP1, ANKRD52, DDX11, CTBP2, TRAIP, YY1, WDR83OS, RPS5, MUL1, KCNT1, NFE2L2, MVB12B, BTBD3, KLF3, CCN2, TMEM74, NCALD, DLG1, UBE2H, C14orf39, RASA2, KMO, DEUP1, MRPS27, VPS39, FNIP1, LPAR4, PAK2, ARHGAP6, PLCB4, CYB561A3, PRAM1, PTBP2, PSMA4, ADAMTS7, PCP2, CNN1, EPB41L4A, TASP1, DROSHA, RAI1, CD276, TKTL1, CRADD, BRD8, ZNF326, RNF150, UBXN8, AMBRA1, FHIP2B, ACKR2, CYP2R1, PABPC1, PAQR8, IKBKE, NUDT6, MOG, DEF6, SLC26A2, SEC24A, LAMC2, SLC3A1, NFYC, TTC33, ZNF654, PSPC1, ERC1, RUNX1, RAD9B, DRC11, MTRF1, PITPNM2, TRPC4, AP3B2, UBR4, NBEA, PDCL3, LRCH1, GAB1, TAF1D, SLC35C1, PYGO1, MFSD8, EGLN3, ADAMTS18, PRDM4, HNRNPM, BAZ2A, SLC25A43, CFAP68, AURKB, SGO2, REST, PRKDC, NRG4, PHETA1, REXO2, MTERF1, GPA33, VTN, DYNLT2, LIMK2, NARS1, TBXAS1, CCT6B, MAN1A2, ARPP21, CLDN15, ANKIB1, CLNS1A, RAB27B, MSANTD4, DUSP11, ALPK2, CITED1, RFXANK, DCP2, THSD4, ZNF365, NUDT2, CERS4, RSF1, TNFAIP1, ALDH18A1, ARHGEF28, SIGLEC15, TRIM66, TLCD2, KIF3A, REV1, ACACA, SPRING1, AFF4, MAPK6, MPPED2, IQSEC2, GALNT5, TP53, PPP2R3C, CRTAP, CHLSN, ARHGEF11, ITGB6, ID1, LRP2BP, BAZ2B, PCNA, ENTPD4, ZNF792, SRRM5, FOXP2, RAP1GAP2, SLC6A4, SNX15, NCMAP, ZNF461, AUNIP, IGSF6, BRIP1, PALD1, FAR2, CLPP, TTC38, CACYBP, RASGRF2, NGLY1, C1orf185, SETD9, SLC67A1, ST3GAL5, CALD1, TRIM72, RALGAPB, NPRL3, SLC2A10, RBFOX2, ARSG, CAPN10, SBF2, NEMP2, REPS1, DONSON, TRAK1, MDFIC2, FILIP1L, DPT, ROS1, PRIMPOL, IKZF4, HVCN1, ADCK2, KMT2C, CLIC3, TUT4, PHYHD1, PML, PLGRKT, PKHD1, HEMK2, PALS1, PDE4A, EYA2, GPR183, TFPI, PLEKHM1, SH2B2, STXBP6, COL11A1, CLCA4, APC2, VTI1A, CD320, TSPAN32, SLAMF6, EIF3E, DNAI1, NUP210L, SORBS1, ADAMTSL5, TEAD4, HSPB7, ITGA4, PSMD12, TMLHE, TPD52L1, SNAPC4, ASNS, MGMT, CDR2, FBXL17, EGFR, FBXO36, CHST13, NDEL1, CLDN6, ZC3H12A, CD226, AQR, IL17D, PCNX4, SGCD, SMYD3, RTKN2, AP4S1, NAALAD2, PITX2, TESK2, ERG, VPS8, TMC6, RBM48, ZNF662, CCDC88C, VASH2, TNIP3, TMCC1, ANKRD13C, SCAF4, COMMD4, TEX264, TPCN1, MAP4K3, AP2A2, GSN, ST7L, ZNF75D, GREB1L, CHCHD1, CASS4, NRCAM, CD80, INSYN2A, GSPT2, RIPPLY1, CAVIN4, PCGF2, CSRNP1, CLEC12A, CPLANE2, PANK2, CSAD, SLC22A16, LNPK, MLKL, YAF2, SHPRH, FRS2, LIPC, ENTREP3, MRPL54, CD163, ABLIM2, MRPS16, GPR35, FOXP1, POLR3E, FNDC3A, PPP1R10, SPAG11B, SLF2, SEC14L1, SCAI, HSD17B12, GTPBP4, ATP5F1D, MPDU1, SLC41A2, THOC5, DENND2A, PCED1B, HMBOX1, UTP23, AMMECR1, GASK1B, MOSPD2, WDR7, RNF139, MED12L, REPIN1, AAMP, SMAD4, ANTXR2, MAN2A2, SEC22C, VPS35L, ITGAM, CSDC2, TCP11L1, TRERF1, RPF2, COL6A6, TMPPE, TMEM202, SLC1A3, SIX1, GPR45, DLGAP1, ERCC5, SHROOM1, AKR1E2, SIRT4, ZNF691, CENPH, DOK4, KLHL29, ANKRD6, GDI2, ENDOU, TMEM35B, GID8, RPS3, NDRG2, DLGAP2, FRAS1, FAM111A, FUCA1, CBFA2T2, SNX19, FNBP1L, HSD11B1, FHIT, AHI1, L3HYPDH, NFATC3, KLHL31, ZNF280B, TEDDM1, CRISP3, NCAPG, AFF1, SHCBP1L, IL23R, HHIP, DNAJB1, URGCP, SH2B1, PPIL2, ABCB7, HTR4, OPN4, YTHDF1, LHPP, DCAF1, MCCC1, METTL5, DHX34, BUD13, WDR35, PPP2R5C, BLNK, ZNF382, MILR1, PPP1R35, WWP1, MGLL, LINS1, SLC20A2, DZANK1, PDE3B, EPC2, MAL, RUNX2, MTSS1, MARK2, CCPG1, GPX7, MED16, OPA1, ASB14, ST13, GSTA4, FGD6, GDA, FARP1, SCLT1, ZEB1, ZMYM2, TSPAN9, CD6, SYNPO, VIPR2, SPSB1, ACO1, HIPK2, MRPL4, RNF152, GPNMB, POP5, SLC16A14, OAS2, HPX, KPNA7, CCDC12, PTP4A2, HEATR1, HOXA5, TBKBP1, TCF20, IL2RA, ENC1, ZFP1, PLIN3, INO80D, DNAL4, TET2, LRRC36, TOP3A, PLAC8L1, CENPI, UEVLD, CDYL2, RAB26, RANBP2, PHF14, IL13RA2, HECA, PLCD4, RNF144B, KCNH2, USP15, RAI14, PNISR, AP4M1, SLC17A5, FZD8, LTO1, FNDC1, HOXC10, HOXA3, TNS1, TMEM167B, PLCG1, FBF1, NCAM1, SERTAD1, MTRFR, RPAP2, PITPNA, FAM222A, NUDT14, BLTP1, DGUOK, SLC23A1, MAX, S1PR2, TOB2, RCL1, LMBR1

Column: skae264_suppl_supplementary_tables.xlsx-Supplementary_Table_7-GENE_SYMBOL
Genes (21): FOXO3, CCNB3, CCNB1, INSR, SLC2A4, IGF1R, EGFR, KLF2, FBXO32, CDKN1B, CCNB2, IL7R, BRAF, SMAD3, EP300, BCL6, RBL2, FOXO1, CSNK1E, IRS2, SOD2

Column: skae264_suppl_supplementary_tables.xlsx-Supplementary_Table_8-node1
Genes (236): PNPLA2, ENHO, NSL1, PPARGC1A, CCL5, MITF, AK8, SOX5, MASTL, IDH2, SETD1B, ARPC1B, ANXA2, FZD5, RSPO3, NCOA6, PCLAF, H1-0, AMBN, MUSK, PRDX1, GLG1, AURKB, LIPG, PDK2, BTC, TNIP1, STMN2, TXN, KCNC4, HBEGF, PRCP, KIF4A, PKDCC, ALOX5AP, S100A1, RAB13, KCNAB1, CHEK2, FDPS, CREB1, ACE, OTUD1, H2AC21, H2AC25, ARID5B, ARHGAP21, EPAS1, H2BC11, EP300, IGSF8, LAMC1, GPC2, FCER1G, HPN, PAPPA2, ACP4, TBP, KBTBD3, AGBL2, NOVA1, HDAC4, GSDMD, SUFU, UBC, ATF7IP2, MYF6, SRXN1, FBXW8, LAMC2, LPIN1, SQSTM1, MTR, ABCB1, CEBPA, BCL6, RAB5IF, KPNA2, LONRF3, CENPA, CCR1, H2AC12, CX3CR1, CACNG4, TAF4, CEP85, AKR1D1, H3C6, ARMC2, BIRC5, MSTN, CYP51A1, GPA33, ARNT2, CHRNE, ATG13, SEC61B, BFSP1, CNN1, HBM, OIP5, BCAS3, PLEKHH1, CLCA1, GPX3, PER1, ESR1, TOP2A, OAS1, CCL2, CENPW, AIF1, ADIRF, SYNE1, NPSR1, SLC23A2, EME1, BRD8, PLK4, SOD2, PVALB, MYH7, ALDH6A1, EFNA4, KIF2C, BTBD8, NFATC1, MAVS, MRPL38, CARM1, CKS2, AVP, RBL2, BAG3, PTTG1, LMOD2, FZD4, GRAP, BAK1, BAIAP2L1, SC5D, NCAPG, DEUP1, ABRACL, MAP3K14, CREB3L2, MCTP2, ANGPTL4, FREM1, CACNG8, NR3C2, MPP3, ARHGEF6, GEN1, FADS2, DSTN, HMMR, FOXO3, KMT2A, KLHL38, FAM204A, ITGB4, TRIM63, NXPH4, PRELID1, CENPN, GATA3, MIF, CASZ1, SGTB, NTMT2, AURKA, SCUBE2, ENAH, CEBPD, EFNA2, PDHX, FTO, CENPE, MYBPC1, MEF2D, GALNT15, FBXO32, MICAL2, KIF20A, CCNB1, IKBKE, NT5C2, HSD17B12, DHTKD1, HIF3A, ACACB, PDK4, FYCO1, CRYBA1, TNKS, FOXO1, MAPT, MLYCD, CCL26, GLUL, RAB11B, DDO, CDCA3, H2AC6, NUSAP1, PRUNE2, MSANTD3-TMEFF1, CITED2, DLGAP5, SAMSN1, FREM2, LGALS1, CRY2, PSMD11, MRPL30, PYCARD, PER3, FAAP20, STON2, HLA-DOB, STMN1, GRID2, CCNB2, DYRK1A, IGF1R, SPA17, MEIS2, KDM7A, ADGRG1, PTPN14, FOXP1, NRAP, EZH1, TK1, CCDC71L

Column: skae264_suppl_supplementary_tables.xlsx-Supplementary_Table_8-node2
Genes (252): MPP3, USP2, MIF, PYCARD, TBC1D8B, CREB1, MRPL38, SCUBE2, EFNA4, FREM2, SOD2, MAPT, HDAC4, TXNIP, MSH4, SC5D, NPSR1, TYROBP, ZNF385B, ZBTB20, SIX4, CCNB1, HIF3A, MITF, RBL2, UBC, STAT4, ATXN1, HBEGF, NFATC1, TK1, LYNX1, PDK4, ZWINT, KLF2, CRYBA1, RAB13, FOXO3, SH3BP5, FHL3, KDM7A, ENHO, SORBS1, IDH2, H2BC11, ZNF142, ROS1, HSD17B12, MAVS, SGTB, CCR1, MOGAT2, ENAH, CENPN, TEF, WIPF3, LPIN1, IGF1R, GRID2, KAT7, CIPC, PLEKHH1, OAS2, FOXO1, MTR, CHEK2, RAB11B, ALDH6A1, PNPLA2, HLA-DOB, INHBA, SYNE1, PRUNE2, H2AC21, EP300, VPS13D, PKIA, RNFT2, MLYCD, RAB8B, RAB11FIP2, NCOA6, KBTBD3, OAS1, MSTN, CENPW, SUFU, TBP, NR3C2, BIRC5, S100A1, S100A12, AKR1D1, KMT2A, YIPF5, ABCC1, TGFBI, FZD4, TM4SF18, CX3CR1, PRDX1, SFXN5, ZNF592, TXN, CKS2, CCR10, EPAS1, SEC61B, PTN, CCL2, PDPR, FNTB, TBX15, PKDCC, MYBPC1, H1-0, TRIM63, LAMC1, H2AC25, PBX3, CENPA, TNKS, GEN1, APLN, H3C6, MSANTD3-TMEFF1, MEF2D, TSC1, PLAG1, PRELID1, KIF2C, NSL1, SOX5, MYF6, PDK2, CACNG8, SLC40A1, MARCKSL1, GATA3, CNKSR2, KPNA2, RASGRP4, DEUP1, ESR1, RRAD, PITX3, KCTD4, STMN1, ESRP2, GLG1, CENPE, PCLAF, RASGEF1B, PDHX, MTUS2, CCL5, WFIKKN2, SQSTM1, UBE2B, SETD1B, H2AC12, PLEKHM1, SUV39H2, LMOD2, KCNAB1, PPL, PTTG1, CCNB2, CLSTN3, NCAPG, TVP23B, RABEPK, SLC27A6, OSR1, SRXN1, RAD1, NRAP, NUSAP1, ZNF326, SPP1, PPARGC1A, LMO2, WDTC1, MASTL, PLK4, FCER1G, OAT, GLUL, CREB3L2, TC2N, MUSK, TUFM, SAV1, RHOD, SRD5A1, LONRF3, AMBN, STON2, MCTP2, KIF4A, ST8SIA4, PROX1, KCNC4, TPX2, PSMD11, LGALS1, TOP2A, BAIAP2L1, TMCO4, CDCA3, MYH7, AURKB, TAF4, SYNE3, WASF2, ZBTB16, FZD5, HMMR, TMSB10, H2AC6, WNT5A, KIF20A, PVALB, ARPC1B, LAMC2, RSPO3, DLGAP5, GPX3, CEBPD, DUSP5, NID1, SLC2A4, SKA2, EZH1, PER1, RNF39, STARD4, CCL26, FDPS, FTO, LIX1, PTPN3, MAP3K14, PER3, DTNBP1, SPA17, RLF, OIP5, USP49, PDAP1, KIRREL2, PRELID3B
